Source: Rummagene, which extracts columns of genes from supplementary tables. Genes are given as human symbols even where the study used another organism, and not in the table's order.

Genes (19): CCL25, CCL7, CFH, CXCL10, CXCR1, DDX4, GBP4, IFI27, IFI44, IFIT1, IFIT3, MX1, MX2, RSAD2, STAT4, TLR3, TLR7, TLR9, TNFRSF17
Column: 41392_2025_2285_MOESM1_ESM.docx-9-Human_gene

Paper: PMC12198407
